Paper: PMC6250698
Source: Rummagene, which extracts columns of genes from supplementary tables. Genes are given as human symbols even where the study used another organism, and not in the table's order.

Column: 41467_2018_7275_MOESM6_ESM.xlsx-gcmp16S_map_r25_with_mitochondr-Unnamed_44
Caption: Coral, water, and sediment samples were collected from **2**  Supplementary Data 2
Genes (7): ACKR2 ARHGEF15 C2 C3 DIO2 DIO3 MAB21L3
